Paper: PMC11513842
Gene lists read by software from the paper's tables and supplementary files (Rummagene). Names were converted to human gene symbols, whatever the organism studied; row order is not kept.

Column: mmc1.pdf-8-CDK12; mmc2.pdf-53-CDK12
Genes (7): CCNK CDK13 CDK9 DDIT3 FYTTD1 GAPDH MAPK9

Column: mmc1.pdf-8-CDK7; mmc2.pdf-53-CDK7
Genes (7): CDK10 CDK14 CDK16 CDK17 CDK18 CDK8 CDK9

Column: mmc1.pdf-8-JUNB; mmc2.pdf-53-JUNB
Genes (6): CCNK CDK12 CDK13 GSPT1 IKZF1 IKZF3
